Paper: PMC4425697
Gene lists read by software from the paper's tables and supplementary files (Rummagene). Names were converted to human gene symbols, whatever the organism studied; row order is not kept.

Column: pone.0126159.s008.doc-0-
Caption: of key genes of JAK/STAT pathway by a high-throughput PCR screening. As shown in **S1 Table**  PCR array of JAK/STAT-signaling genes in A549 and A549-dx cells.(DOC)  Click here for additional data file
Genes (83): MPL, IL4R, IRF9, SMAD3, STAT2, GBP1, STUB1, STAT3, EPOR, SH2B1, TYK2, SOCS2, STAT6, ACTB, JUNB, SP1, IRF1, SOCS4, IL2RA, SMAD2, TGM2, OAS1, STAT1, STAT4, IFNGR1, FCGR1A, TNFRSF1A, EGFR, YY1, PTPN1, CSF2RB, IL6ST, SOCS3, TUBB2A, CSF1R, CDKN1A, IFNG, NFKB1, HPRT1, PPP2R1A, MYC, STAT5A, HMGA1, NOS2, GATA3, PTPRC, SRC, BCL2L1, USF1, STAT5B, JUN, PRLR, OSM, IL10RA, SMAD5, SMAD1, NR3C1, JAK3, PIAS2, JAK2, CCND1, GAPDH, SPI1, IFNAR1, CRK, IL4, PDGFRA, CEBPB, STAM, FAS, F2R, MMP3, SLA2, JAK1, CRP, SOCS5, SIT1, B2M, IL2RG, SMAD4, INSR, GHR, SOCS1
